Paper: PMC13655634
Gene lists read by software from the paper's tables and supplementary files (Rummagene). Names were converted to human gene symbols, whatever the organism studied; row order is not kept.

Column: v1.xml-TABLE_3-Target
Genes (8): CASP14 CERS3 COL1A1 ELN ELOVL4 FLG IVL TGM1

Column: CBDV-23-e71808-s001.docx-2-Target
Genes (6): CASP14 CERS3 ELOVL4 FLG IVL TGM1

Column: CBDV-23-e71808-s001.docx-4-Gene
Genes (11): BLMH CASP14 CERS3 COL1A1 COL3A1 ELN ELOVL4 FLG GAPDH IVL TGM1
